Source: Rummagene, which extracts columns of genes from supplementary tables. Genes are given as human symbols even where the study used another organism, and not in the table's order.

Genes (9): ALPG, ANKRD36, APOL4, GAD1, HLA-DQA1, HLA-DQB1, MUC16, SLC9C2, TNXB
Column: main.nxml-Table_2-Gene

Genes (7): ALPG, ANKRD36, APOL4, GAD1, HLA-DQA1, MUC16, SLC9C2
Column: main.nxml-Table_4-Gene

Genes (6): DEF8, FBXO36, FZD10, GSDMA, LRRFIP1, TCF25
Column: mmc1.docx-3-Gene_refGene

Genes (14): CPNE4, DHX30, DNHD1, EFHC1, LAPTM5, MYO1E, PSMA1, RBM7, RIMS1, SEMA4F, SMC4, STX8, TTN, ZC2HC1A
Column: mmc1.docx-5-GENE_ID

Paper: PMC10978544
